Source: Rummagene, which extracts columns of genes from supplementary tables. Genes are given as human symbols even where the study used another organism, and not in the table's order.

Genes (5): C3, C4A, C5, F3, F7
Column: NP2024-6344925.nxml-Table_2-Anodal_electrode_position

Paper: PMC11032211
